Source: Rummagene, which extracts columns of genes from supplementary tables. Genes are given as human symbols even where the study used another organism, and not in the table's order.

Genes (67): TLR7 RIPK1 LILRB2 SELPLG FCAR AKT2 HMGB1 S100A12 IL1B CLEC6A CSF3 AKT1 CXCR2 CSF3R DYSF KCNN3 MAPK3 ALPL TECPR2 CYBB FCGR3B BST1 ENTPD4 CXCL8 CYP4F3 PADI4 ELANE TLR8 MTOR CTSG CXCR1 ATG7 CRISPLD2 CREB5 IRAK4 RIPK3 ITGAM PDE4B MME SELP SLC22A4 MMP9 DNASE1 FPR2 CPPED1 IL17A SIGLEC5 MPO MAPK1 G0S2 F3 TNFRSF10C PTAFR PIK3CA KCNJ15 SIGLEC14 CEACAM3 ITGB2 HPSE TNF TLR2 IL6 MGAM SLC25A37 TLR4 CD93 FPR1
Column: Table_1.xlsx-Table_S1-NETosis-related_genes
Caption: in previous (18). Gene sets for NETosis were compiled from previously published studies ( **Table S1**)  Click here for additional data file

Genes (970): MAP6 MAGOHB C1QTNF7 CCNB1 FGD3 RAD51AP1 KNSTRN ABCA10 CDC25A SELENBP1 CYCS F11 BIRC5 POLQ LDLRAD4 DENR MTURN DLGAP5 TWF1 SPARCL1 EGLN3 PREX2 NCALD CENPI ASPA CLEC14A STING1 NAMPT STRAP NATD1 SPC25 AK1 HDGF SFTPC KRT8 KCND3 MRPL15 ADAMTS8 PGK1 LYPD3 HSPE1 CENPK TREML1 GIMAP8 RACGAP1 SESN3 ISCU RAB10 VDAC1 PABIR1 LY86 KCNK5 ALDOA NDRG2 IL33 AMY2B PRC1 SEPTIN4 FAM117A DISP1 TLE4 CLEC3B LIMD1 YWHAG ADH1B FARSB PUS10 FXYD1 CAMK1D ZNF333 CEP55 ST3GAL5 SCARF1 FCER1A NLRP1 PKP2 ARHGAP44 PHYKPL TESPA1 RCBTB2 CPSF3 SYT15 EIF4A3 ZNF589 CERKL PLPPR4 NIBAN3 BLK ACSS1 KLRG1 SNED1 DTYMK ARHGEF15 ITGA9 CCT6A RALGPS1 SCGB3A1 OLA1 CHEK1 WIF1 CLEC4F PRAM1 UBE2T MASP2 PLOD2 CX3CR1 PBK RBP5 UBE2C FMO2 KCMF1 PNO1 PPM1M LDHA RCAN2 CD52 SUSD2 ARHGEF17 CCT7 SNRPA1 MRPL51 DAPK1 TACC3 EZH1 ZNF791 SLC27A1 KIF23 RCSD1 JAM2 EME1 LRRC36 RAPGEF5 YWHAZ CAPN3 ZNF491 ABI3BP TPPP3 ENTREP1 ZNF608 KIF2C MASTL POPDC3 FHL1 LIMS2 TIMM23 ATP5MC3 DARS1 PLK4 CD37 HSD17B4 EHBP1 TROAP ZCWPW2 SGCA OR52N4 GHRL PLXNA2 LYAR BMAL2 SNRPD1 KIF18B MROH8 ECE2 THSD1 RIPOR2 SCN4B ZMYND15 AKNA HSD17B6 RAI2 GSTM5 GNPNAT1 PGAM5 KCNJ5 MAD2L1 GFRA1 TK1 HLA-DRA FCHSD2 ADGRF5 PARP15 CD200R1 LAMP3 DEPDC1 ZC3H15 CENPO GJB3 LRP2BP VEPH1 ABCA8 HLA-DOA H2AZ1 RFTN1 N4BP2L1 CD83 TRIM22 ZBTB4 BTNL9 DPYSL2 NFATC2 MRPL37 AVEN PLAC9 TRIP13 FRZB TAPT1 AGER TUBA1C HLA-DMA ELN ZNF136 ZNF385B DRAM1 NDC1 JMJD7-PLA2G4B CD40LG POC1A INMT MOAP1 FHL5 KIF20A GAB3 DOCK8 SRSF5 NCKAP1L CMAS GOLT1B CDCA5 RILPL2 ZNF546 RGL1 ARHGAP11A EIPR1 MFAP4 RUMY2 RAMP3 CD1C DIAPH3 SCN7A TP53INP1 TMEM125 MR1 HLF UCK2 ARHGAP25 RASGRP4 CCR6 ECHDC2 CFL1 NMUR1 ZNF493 CATSPERE SESN1 PIMREG SGO2 GPRASP1 ZNF366 NUDT1 PSMA5 APBB1 KIF18A AMIGO1 TRMT10B HLA-DQB1 NDNF CCDC152 MCM4 HLA-DRB5 SNRPF SLIT2 MCM2 ST6GALNAC6 MYBL2 PEBP4 ADCY9 CELF2 TSKU DNALI1 NRIP2 ASPM P2RY8 AGFG1 RSPO1 COL14A1 PTGES3 PTGER4 BUB1 LRRC42 INPP5B NDST2 KAT2B DDIAS CACNB1 CALCOCO1 ORC6 VAMP2 PPM1G DBF4 ZNF658 FBLN5 CD300LF UBE2K CDKL2 PAICS FOSL1 KLHDC1 SFTPA2 ZFP3 ERCC6L SEC14L6 EDNRB RASSF2 MCM10 SETDB2 SLC41A1 VSIG2 TBX5 PIK3R1 UHRF1 KPNA2 NCAPG ADGRD1 SYNE3 NIPAL3 DOP1A AOC3 SKA3 RAN GLCCI1 RRM2 LRRN3 NPC2 RFC4 PXMP4 GAPT ARHGAP15 IL24 KIF15 ERVFRD-1 CENPM PLA2G1B ABCA3 IL1R2 TDRD10 LSM12 VMAC STARD9 LRRK2 FUCA1 GSAP VIPR1 MTMR10 PARVG MAPK10 CYP2U1 GRIA1 ECT2 ZNF25 SRSF9 ANKRD44 CDCA3 GTF2IRD2 ZNF671 H2AX FLT3 NFIX BTG2 CAVIN2 TMEM100 TCP1 DES ERG LMNB2 SMOX KRT16 ATP8A1 ACSM5 CD74 DYNLL1 POU6F1 ADGRF4 ABCA6 GNMT P2RY13 IGF2BP3 ROS1 CDT1 MS4A2 SMCO3 MIX23 GAPDH HLA-DPB1 SPHK1 MS4A4E AUNIP PRG4 LPL TIMCC PLEKHH2 DCUN1D5 HILPDA ALG3 BLM RIC3 CRY2 CDCA2 COL4A3 SMS EIF3J TFG HLA-DMB BTLA CTSH RBMS3 TBC1D10C TPX2 NEK2 RASGRP2 RGL4 PRDM16 OGN BTN2A2 TUBGCP6 ADM CDK1 ABCC6 KCNA3 GINS2 CXCL17 BTK TMT1A MAMDC2 SLC2A1 RHOF NFATC1 KIF14 AQP4 TMPRSS2 EPM2AIP1 ADRB2 CIMAP3 AFF3 GDF10 ARID4A MACROD2 SEMA4A EVI2B IGIP KLHL6 ENO1 BUB1B CCR7 PLEK2 PIK3IP1 B3GNT8 ALYREF CA3 MICU3 NOP2 SELP SCTR RSPO2 ZNF563 CCR4 CKAP2L MAP3K3 ATIC C7 SLC7A5 CDC45 PTCH1 TTYH2 ARRB2 PRCD CCNA2 CENPN SLC25A42 IKZF3 P2RY12 HJURP SLC15A2 NUP37 BANK1 SEC31B SCAI N4BP2L2 MIF NLRC3 CPED1 MS4A1 PHACTR1 CD1E HLA-DPA1 MCM7 FRY GPSM3 ZFP2 STXBP1 CC2D2B NCAPG2 COLEC12 VEGFD CEP68 UBE2S PSMD14 TRIM52 CCR2 CEBPA BTBD9 KIF11 EMCN IL6ST PRR11 ABCA9 CYBRD1 TUBG1 A2M HERC1 ASF1B ARMCX4 GPN1 METTL5 PLA2G4F CKAP4 MOCS1 S1PR4 DOCK2 CFAP221 CARF EIF4EBP1 BZW1 ATP1A2 YARS2 DUOX1 RUMY4 HPGDS CIITA CENPW FLI1 FGFR2 PTGDS CCDC34 CD1B SNAI3 CTSV TSPOAP1 GFRA2 CBFA2T3 CABLES1 TRAF3IP3 IVD RFC3 RPS6KA1 NCAPD2 GUCY1A2 PLCB2 CENPE SHE SCGB3A2 INAFM2 PRKCE CENPF SELENOI SLFN14 FMO4 TEF COQ8A ST3GAL6 SFTPB IL6R PIGR TFEB HSPD1 CDC25C MKI67 YKT6 CD22 PSMB5 FOXM1 NR3C2 PPP1R13B STAP1 DPEP2 CPA3 IFT140 TMEM163 PKM SNX25 PLCG2 GPR146 DEPDC1B SLC47A1 CKS1B SMARCA2 DOCK10 CTSG RGCC ANGPT1 CARD8 LOXL2 CACNA2D2 UNG ELMO1 GPR55 AURKB ADHFE1 PPP1R12B NUSAP1 MGP NAPSA TECTA GINS1 LEFTY2 MAPK6 IL16 LDB2 KCNJ15 TOP2A SELENOP HIGD1B KNL1 PSMC4 DTL SPAG5 SAPCD2 MFSD2A CENPH B4GALT1 HMMR ZDHHC11B FAM13C RNF175 NEIL3 TPI1 CAT SLC22A31 ATP5F1B FCGRT CIP2A TLR7 RMDN2 SEC61G TCEANC DLC1 NME1 CBX7 SARM1 RORA LRIG1 GIMAP7 SACK1D PKNOX2 RGN GATA1 MS4A7 TAL1 HPSE2 UBA7 RGS20 LTBR FASTKD4 DELE1 WWP2 REV1 FGD2 STC1 SNX22 ITGA8 TUBB3 TEAD4 MVB12B SACM1L DSG2 SFTPA1 SYNE1 COL6A5 MFNG MYLIP PER3 PBXIP1 ARHGAP24 RBPMS CALU IKZF1 CDC20 GPD1L GPC4 MUSK KIF4A MTHFD2 CDIP1 ANLN DNAJC27 OIP5 USHBP1 CCNB2 FAM13B CDCA4 SPATA6 SPN TOM1L2 ZNF831 CYFIP2 CCT5 PPP1R14B ZNF554 LCN6 PTRH1 PTK2B CCDC180 CDKN3 TRIM38 SLC27A3 PIK3R5 LCA5 DUOXA1 SMARCD3 NOL10 SNX29 IRF8 ACKR1 SEMA4B ATP13A4 MELK MRPS35 JPH4 DAPK2 SLC16A3 PSMD2 LAMA2 EFCC1 ITIH5 FCMR CASS4 REM1 SORBS1 PCLAF XPC ARHGDIB HMGA1 CLEC10A SERPINB5 TNFRSF13B F8 ZNF441 EPB41L4A PGM5 NABP2 CDCA8 TNS1 LYRM9 C10orf143 TLR5 GP1BA CENPA SH2D3C ABCC2 DERA FANCI LRRC59 CD302 SCNN1B ZBTB18 PSMD11 UNC45B ZNF44 TCF21 DNAH1 NPR1 CYP27A1 HDC DSCC1 GNG7 WDR43 TNXB TESMIN NISCH CLK4 CHCHD3 BZW2 CCNE1 NDC80 TYMS COL6A6 SLC34A2 ERO1A MEF2C CCDC69 NCAPH FCRL1 RASGRF1 CD300LG RBSN PPFIBP2 ZNF540 C2orf92 ARHGAP30 NKX2-1 KRT6A KIFC1 KLF15 CYP4B1 ALKAL2 CPQ FUCA2 STC2 CGNL1 PERP DDX17 SNX30 EXO1 IRX2 AURKA TNS2 NEIL1 FKBP4 RNF146 LMO3 MAN1C1 TMEM8B INTS13 TICRR ABTB1 SPC24 TMEM243 FEN1 SASH3 ARHGEF6 ZMAT1 CENPU ZWINT CRYBG2 FAT4 CISH ITM2A VDAC2 MRPL3 BYSL PLCL1 CCL14 E2F8 EIF2S2 ATP8B2 FAM184A CHRDL1 GTSE1 RBM5 SLC9A9 SCIMP GPI CNR2 LYL1 PKMYT1 NUF2 TEK PGAM1 SLIT3 ANOS1 CEP112 RNASE1 ARHGAP31 ESYT3 STIL GANC GGH P4HA1 PTPN13 TPPP LHFPL6 PLD4 RANBP1 RAD51 SGO1 ICAM5 CIRBP FBP1 EIF5A FAM107A SACK1A TTK IL11RA ORC1 CACHD1 RUMY1 NOD1 GIMAP1 TBX4 TENT5C RHOV HLA-DRB1 SNX1 ARHGAP6 EIF4E3 ATP1B2 ERLIN1 ARHGEF2 TUBA1B GCSAM RAD54L ANGPTL4 CDC6 MND1 GGTLC1 CCT4 CKS2 RTL5 SFTPD GOLGA8N GGA2 ESAM JAML TLR2 KRT18 SHCBP1 ARPC1A ITGAL FBXO45 ACOXL CPAMD8 MBIP ROBO2 PGPEP1 POP7 PLK1 NICN1 MYEOV TBX2 P2RY14 ESCO2 CCDC28A LDB1 GINS3 DAAM2 KCNAB2 REV3L GSTM2 PRICKLE2 SHC3 SHROOM4 NTRK3 FNIP2 ESPL1 PRKCB PFKP ANKDD1B MRPL19 OLFM1 CLIC5 SKA1 MCM6 AKAP7 CREBRF TOMM40 CYYR1 CCT3 C4BPA PARPBP TNFSF12 RAB44 PA2G4 TSPAN32 ABAT RASSF5 ZWILCH ZCCHC24 BOLA3 MTFR2 UNC13B ZNF846 ZNF763
Column: Table_1.xlsx-Table_S2-symbol
Caption: in previous (18). Gene sets for NETosis were compiled from previously published studies ( **Table S1**)  Click here for additional data file

Genes (6): DOCK4 SNX30 SEC14L4 CCT6A ALOX5AP MS4A1
Column: Table_1.xlsx-Table_S3-Primer_Names
Caption: in previous (18). Gene sets for NETosis were compiled from previously published studies ( **Table S1**)  Click here for additional data file

Paper: PMC10620915
